Paper: PMC5556691
Source: Rummagene, which extracts columns of genes from supplementary tables. Genes are given as human symbols even where the study used another organism, and not in the table's order.

Column: v1.xml-Table_3-Antibody_Specificity
Genes (10): ANPEP, CD14, CD33, CD4, CD69, CD8A, FCGR1A, FCGR3B, MME, NCAM1
